Paper: PMC9941098
Source: Rummagene, which extracts columns of genes from supplementary tables. Genes are given as human symbols even where the study used another organism, and not in the table's order.

Column: 41419_2023_5668_MOESM10_ESM.docx-0-Gene_Symbol
Caption: to the control construct, 17 proteins were identified to directly bind to RNF157-AS1 (Table S**2**)  Table S2
Genes (17): ACAT1, ADH5, ARHGAP1, GNAI3, GRHPR, HMGA1, LTA4H, NUMB, PSMC5, RAP1B, RNPEP, RPL5, RPL8, SEC23A, SPCS3, TMEM33, TOLLIP
